Paper: PMC8795687 (part 7 of 7)
Source: Rummagene, which extracts columns of genes from supplementary tables. Genes are given as human symbols even where the study used another organism, and not in the table's order.

Column: Table5.XLSX-KEGG-Unnamed_124
Caption: Click here for additional data file
Genes (27): CHRNA7, CDK4, FZR1, THOC2, ITPR1, PKLR, PIK3R1, ITGAV, IL18R1, CLDN3, PPP3CA, GABRA5, KIT, POLR2J3, STK4, NOS2, HDAC2, PIK3R3, WAS, PPP3CB, NDUFB4, PPP1R3B, NDUFS6, WNT3, GUCA1C, H2BC15, VAV1

Column: Table5.XLSX-KEGG-Unnamed_125
Caption: Click here for additional data file
Genes (27): AMOTL1, WNT5A, COX6A2, OR1E1, PIK3R2, WASF1, PIK3R3, BAX, PPP3CA, TRIP12, CRLF2, CCNH, CDK5, ITGB1, H2BC6, GUCY2C, FGFR4, NDUFB9, NOS3, GABRA6, STK3, SNRPC, PREX1, NDUFS3, NDUFA10, TNFSF4, ITGA6

Column: Table5.XLSX-KEGG-Unnamed_126
Caption: Click here for additional data file
Genes (27): MAP2K1, IFNK, SOCS4, CNTN2, AVPR2, CACNA1D, WNT6, CLDN14, AKT3, CCNB3, MAPK8IP1, ITGB3, RHOA, PIK3CA, OR1E2, CREB5, UBE2F, PPIE, RGS3, CALML6, ITPR2, NDUFB5, TNFRSF4, GIT2, ENTPD4, H2BC7, NDUFS5

Column: Table5.XLSX-KEGG-Unnamed_127
Caption: Click here for additional data file
Genes (25): NDUFS2, FYN, PIKFYVE, NTRK3, SPRY2, ANAPC13, DNM1, CD40LG, OR1D4, PARK7, VAV2, PIK3CA, GABRA3, CX3CR1, NDUFAB1, MOS, COX6A1, PIK3CB, FGFR2, GRIN2C, SRSF2, CLDN9, CXCR4, PKM, CTNNB1

Column: Table5.XLSX-KEGG-Unnamed_128
Caption: Click here for additional data file
Genes (25): CACNA1E, PIK3CB, CYC1, CCL3L3, SRSF1, CXCR2, FGFR3, OR1D5, RAP1A, CD40, GABRA4, SPP1, FBXO2, IL6ST, FZD3, NDUFB4, PSEN2, GUCY1A1, FAS, CNTNAP1, ITGB4, UQCRH, PPP2R2C, EPHA6, PPP2CB

Column: Table5.XLSX-KEGG-Unnamed_129
Caption: Click here for additional data file
Genes (23): CD40, PIK3CD, MAPT, CTNNA3, GRIN2D, UQCRFS1, LDLRAP1, KIT, PDGFRB, GNG8, HERC4, SNRPB, OR1A1, GPR37, NDUFS3, GUK1, AVPR1A, PPP2CA, SPRY1, GSK3B, COL1A1, NTN3, ITGB5

Column: Table5.XLSX-KEGG-Unnamed_130
Caption: Click here for additional data file
Genes (23): H2AC13, EPB41L2, WWP2, RET, COL1A2, SLC6A3, NDUFB5, OR5F1, DOCK1, RB1, IL7, GABRA1, GLG1, CXCR1, UQCRC2, RAP1B, GUCY2F, PPP2R1A, SHC2, CHP1, CHRM5, EDA, PSEN1

Column: Table5.XLSX-KEGG-Unnamed_131
Caption: Click here for additional data file
Genes (23): NDUFA9, TBL1X, TLN2, CXCL14, ITGB6, AVPR1B, UBE2C, H3C13, G6PC1, ADK, OR5AP2, PPP3CB, CYC1, STAM2, FASLG, UQCRC1, CDH15, CACNA1B, CASP3, CCL28, EPB41L1, CCR5, LRRK2

Column: Table5.XLSX-KEGG-Unnamed_132
Caption: Click here for additional data file
Genes (22): SREBF1, CLDN14, OR10H4, PRKCD, GHR, SIN3A, PRKCZ, FYN, PPP3CA, ITPA, NDUFA7, IL1A, PPP2R1B, COX11, EPB41, H2AC18, PIP5K1A, PDGFC, FGFR3, NOS2, GABRA2, CDC26

Column: Table5.XLSX-KEGG-Unnamed_133
Caption: Click here for additional data file
Genes (22): IFNL3, NDUFA8, POLR1C, HRH2, NDUFB3, ITGB7, HCK, PARD3, PSD3, CACNA1C, COX15, IRS1, NLGN4X, VCL, PIK3CG, H2AC17, CACNA1H, HERC3, PIAS2, ROCK2, OR8D1, EDAR

Column: Table5.XLSX-KEGG-Unnamed_134
Caption: Click here for additional data file
Genes (20): SNRPD1, VAV3, BIRC6, OR4C46, CXCL8, IFNL1, ASAP3, NDUFB1, CACNA1G, PIK3CG, CLDN9, NKD1, UQCR11, PIP5K1B, IL24, PTGDR, URAD, SHC3, NOS1, FGFR1

Column: Table5.XLSX-KEGG-Unnamed_135
Caption: Click here for additional data file
Genes (19): NDUFA6, RAC2, ERCC8, CACNA1I, PIK3R1, OR4C6, GABBR1, DLG4, HSPA6, H2AC4, SOCS4, ITGAV, FZD10, MYLK2, IRS4, POLE4, FGF14, CNTF, VEGFA

Column: Table5.XLSX-KEGG-Unnamed_136
Caption: Click here for additional data file
Genes (19): ADRA1D, H2AC6, PIK3CA, RAB5C, VEGFC, CLCA2, FGF17, FZD5, ITGB1, PIK3R1, ATF4, SH2D1A, CNTFR, TBPL2, CACNA1F, RRM1, WASL, NDUFV3, MID1

Column: Table5.XLSX-KEGG-Unnamed_137
Caption: Click here for additional data file
Genes (17): NKD2, ITGAX, TNFSF13B, ITGB8, COX6B2, RASGRP2, NDUFB2, PIK3CB, PIK3R2, H2AC16, DAB2, CACNA1S, OR4S2, TAB1, ADRA1B, FGF16, POLR3D

Column: Table5.XLSX-KEGG-Unnamed_138
Caption: Click here for additional data file
Genes (18): ADCY4, SMURF2, CALML6, TCF7L1, COX4I2, FOS, MAP2K1, PDGFC, OR6B2, RRM2, CHP1, FGF10, VEGFB, VAV2, ADRA1A, H2AC14, EP300, PIM1

Column: Table5.XLSX-KEGG-Unnamed_139
Caption: Click here for additional data file
Genes (16): TNNC1, GHR, PXN, RUVBL1, NT5C3A, H2BC1, VEGFA, IL1B, TAOK2, ITGB2, OR5D18, HRAS, ADCY4, IFNL2, CUL2, ITPR1

Column: Table5.XLSX-KEGG-Unnamed_140
Caption: Click here for additional data file
Genes (16): VEGFC, PDE8B, CHMP3, NDUFA10, OR5L1, GRB2, PPARD, RPS6KA6, PIK3CD, FGF20, FSHB, PLCD4, H2AC15, CCR3, SNCA, PAK5

Column: Table5.XLSX-KEGG-Unnamed_141
Caption: Click here for additional data file
Genes (15): PPP3R2, VEGFB, PPP3CB, PFN4, MAPT, POLR3GL, NDUFAB1, LPAR3, CCND1, CCR4, OR5D14, P2RX2, FGF11, VPS37A, LIF

Column: Table5.XLSX-KEGG-Unnamed_142
Caption: Click here for additional data file
Genes (15): CXCR6, TP53, FGF12, OR8U1, PDGFA, NT5E, GHRHR, NDUFB10, EGFR, CACNG8, GH1, CCR9, ITPKA, NDUFA9, GNA12

Column: Table5.XLSX-KEGG-Unnamed_143
Caption: Click here for additional data file
Genes (15): WNT10A, BCL2, ADORA2A, PPP5C, IL2RG, CCR5, OR6C6, NGFR, PTAFR, PPP3CA, NDUFS8, PDGFC, NDUFA7, GH2, NPR2

Column: Table5.XLSX-KEGG-Unnamed_144
Caption: Click here for additional data file
Genes (15): ITPKB, PRKCZ, IL22RA2, NDUFC1, OR4B1, PPP3CC, PDGFB, IFNW1, PPP2R5A, NDUFA8, FGF13, GHSR, VPS37B, VCL, NPR1

Column: Table5.XLSX-KEGG-Unnamed_145
Caption: Click here for additional data file
Genes (15): GNA13, PDE10A, OR4X2, MLNR, PDGFRA, CCR6, NDUFC2, DNAH3, WNT4, PDGFA, PPP2R5E, LIFR, EGFR, CACNG6, IL2RB

Column: Table5.XLSX-KEGG-Unnamed_146
Caption: Click here for additional data file
Genes (15): OR8D4, CCR7, CBLB, UQCR11, SMAD3, PPP2R5D, ENTPD6, LHB, NDUFS1, ADORA2B, CHRM1, TSLP, PPP3R1, ACVRL1, ARHGAP5

Column: Table5.XLSX-KEGG-Unnamed_147
Caption: Click here for additional data file
Genes (15): CBL, PDGFB, CHRM2, ITPR1, FSHR, PPP2R5C, BCAR1, CACNG7, NDUFV2, OR4X1, NDUFA6, ENTPD2, CCR8, IL4, ETS1

Column: Table5.XLSX-KEGG-Unnamed_148
Caption: Click here for additional data file
Genes (15): ENTPD5, NDUFB6, MAP2K4, GNAL, SMAD4, LHCGR, GRB2, PPP2R5B, CCL4L2, IL4R, ITPR2, NDUFV3, PSD, CYFIP1, PAK1

Column: Table5.XLSX-KEGG-Unnamed_149
Caption: Click here for additional data file
Genes (15): OR6C65, SMAD2, ATF2, NEDD4, NDUFS4, VEGFD, MAPK3, ACVR2B, COX6B2, FZD2, ENTPD3, GH1, HTR4, SPRY3, CHRM4

Column: Table5.XLSX-KEGG-Unnamed_150
Caption: Click here for additional data file
Genes (15): RUNX1, GH2, EGF, CXCL16, CHRM3, SFRP5, PDGFRB, NDUFB7, NUDT5, IL5, SPHK2, CRK, OR6C68, PDGFRA, COX4I2

Column: Table5.XLSX-KEGG-Unnamed_151
Caption: Click here for additional data file
Genes (15): PIK3CG, HTR5A, ADORA3, CRKL, NDUFV1, JMJD7-PLA2G4B, ENTPD1, PARD6G, IKBKG, SFRP4, ITGB8, ACVR2A, OR8B4, GPX1, RAC1

Column: Table5.XLSX-KEGG-Unnamed_152
Caption: Click here for additional data file
Genes (15): HRAS, HTR6, MAP4K3, SOS1, CCND2, SOCS7, OR52E2, SH3KBP1, CHP1, PFAS, TBP, ACVR1B, GRIN3A, RDX, NDUFB8

Column: Table5.XLSX-KEGG-Unnamed_153
Caption: Click here for additional data file
Genes (14): IL5RA, ARFGAP2, WNT1, NT5C1B, NDUFS6, PLA2G6, HTR7, PXN, CDC42, HRH1, AP2S1, MAPK1, OR52J3, ACVR1

Column: Table5.XLSX-KEGG-Unnamed_154
Caption: Click here for additional data file
Genes (14): RUNX1T1, RAB5B, AP2M1, OR5D16, GRIN3B, HTR2A, PIK3R1, PLA2G2E, APRT, NDUFB9, VEGFD, ACTN2, CYFIP2, IKBKG

Column: Table5.XLSX-KEGG-Unnamed_155
Caption: Click here for additional data file
Genes (14): CCND3, PAK5, RAB4A, IL6, OR4K1, HRAS, MAS1, HTR2C, TNFRSF13B, PRPS1L1, PLA2G10, WNT7A, NDUFS5, CREB3L2

Column: Table5.XLSX-KEGG-Unnamed_156
Caption: Click here for additional data file
Genes (14): PPAT, ACTN3, HTR2B, MAP4K4, CBLB, NDUFS8, GSK3B, IL25, OR4D6, NDUFS2, PDGFA, EHD4, F2, PIK3R2

Column: Table5.XLSX-KEGG-Unnamed_157
Caption: Click here for additional data file
Genes (13): NDUFB10, P2RX6, FGF22, OR5A1, CCR1, PPP3CB, NME7, SOS2, WNT7B, TNFSF15, RAB5A, F2R, RPS6KA5

Column: Table5.XLSX-KEGG-Unnamed_158
Caption: Click here for additional data file
Genes (13): OR5D13, NDUFC1, SLC8A2, NDUFB4, BRAF, CBL, GSK3A, PDGFB, PAK3, AP2S1, NT5C, EPO, GCGR

Column: Table5.XLSX-KEGG-Unnamed_159
Caption: Click here for additional data file
Genes (13): NDUFC2, XCL2, PDGFRA, EHD2, PRKCB, NDUFS3, AVPR1A, WNT8A, IL9R, OR5A2, CRHR2, IKBKB, ALLC

Column: Table5.XLSX-KEGG-Unnamed_160
Caption: Click here for additional data file
Genes (13): NDUFV2, RAF1, WNT8B, IL2RA, ITK, PPP3CA, CXCL1, P2RY10, OR2A4, TMSB4X, POLR1H, AVPR1B, PLA2G4B

Column: Table5.XLSX-KEGG-Unnamed_161
Caption: Click here for additional data file
Genes (12): BCAR1, PRKCA, NDUFS1, MAP3K11, TNF, CCL1, HRH2, EHD3, WNT2, GLRA2, OR52K2, APP

Column: Table5.XLSX-KEGG-Unnamed_162
Caption: Click here for additional data file
Genes (12): OR4D11, CXCL13, PAK1, CTNNA2, NDUFS4, SHC1, CACNA2D2, NDUFB5, AP2M1, CXCR5, ADRA1D, OXTR

Column: Table5.XLSX-KEGG-Unnamed_163
Caption: Click here for additional data file
Genes (12): NDUFB6, IL1A, FGF23, CDK5, OR52M1, PAK2, SNF8, CRK, GLRA1, IFNA5, ADRA1B, GNG12

Column: Table5.XLSX-KEGG-Unnamed_164
Caption: Click here for additional data file
Genes (12): PLA2G2F, NDUFV1, SRC, WNT3, OR2A5, IFNA4, EZR, GLP1R, ADRA1A, ROCK2, MYL9, FAS

Column: Table5.XLSX-KEGG-Unnamed_165
Caption: Click here for additional data file
Genes (12): DAXX, NDUFB7, VPS4B, CYC1, RASSF5, GLP2R, CRKL, OR8K5, RHOA, GRPR, RAP1A, IFNA2

Column: Table5.XLSX-KEGG-Unnamed_166
Caption: Click here for additional data file
Genes (12): STAM2, PIK3R3, NDUFS6, OR6B3, PRKCG, WNT5A, CD38, CRHR1, AKT3, CHP1, CDC42, TNFRSF6B

Column: Table5.XLSX-KEGG-Unnamed_167
Caption: Click here for additional data file
Genes (12): PPP3CB, OR51A7, CALML6, WNT6, GPR50, CHMP2A, ACTN2, NDUFB8, IFNA1, RAP1B, GADD45G, MYL11

Column: Table5.XLSX-KEGG-Unnamed_168
Caption: Click here for additional data file
Genes (11): TIAM2, P2RX4, PTAFR, ACTN3, GIT1, CTNNB1, ERBB2, CXCR2, OR51T1, NDUFS5, FGF20

Column: Table5.XLSX-KEGG-Unnamed_169
Caption: Click here for additional data file
Genes (11): P2RX5, RELB, SOS2, PPP3CA, OR51A4, CCNA1, PF4, NDUFB9, CXCR1, GRK6, RAC2

Column: Table5.XLSX-KEGG-Unnamed_170
Caption: Click here for additional data file
Genes (10): RAC3, P2RX1, PPARG, CACNA1H, RABEP1, FGF18, MAPKAPK5, OR51A2, IL9, PAK3

Column: Table5.XLSX-KEGG-Unnamed_171
Caption: Click here for additional data file
Genes (11): VPS45, MAPK12, GLRB, RAF1, OR8A1, CXCL2, STK4, NDUFS2, CACNA1G, KDR, CCL28

Column: Table5.XLSX-KEGG-Unnamed_172
Caption: Click here for additional data file
Genes (11): MYLK2, IL7R, RELA, PAK2, TP53, STK36, P2RX3, OR51L1, CXCL3, RAB11FIP3, CACNA1I

Column: Table5.XLSX-KEGG-Unnamed_173
Caption: Click here for additional data file
Genes (11): PPP1CA, CLTA, NPY4R, CYSLTR2, FZD10, OR5AS1, MYL9, NDUFB4, PF4V1, GNA12, CXCL8

Column: Table5.XLSX-KEGG-Unnamed_174
Caption: Click here for additional data file
Genes (11): RHOA, NDUFS3, IL12RB1, GRK6, CCKAR, HSPA8, CLTB, OR1B1, FZD5, MAPK3, LHCGR

Column: Table5.XLSX-KEGG-Unnamed_175
Caption: Click here for additional data file
Genes (10): HSPB1, OR1J1, IL12B, PTEN, NDUFB5, BRS3, PIK3CA, TBXA2R, CLTC, ARHGAP35

Column: Table5.XLSX-KEGG-Unnamed_176
Caption: Click here for additional data file
Genes (11): RAC1, PIK3CB, OR10G7, CYC1, IL13, MYLK3, CHMP4C, PTPRR, F2RL1, INS, PIK3R3

Column: Table5.XLSX-KEGG-Unnamed_177
Caption: Click here for additional data file
Genes (11): OR10G4, TCF7L1, HRH1, LAMTOR3, CLTA, SOS1, IL12RB2, MYL11, GRK4, CXCL9, TAAR1

Column: Table5.XLSX-KEGG-Unnamed_178
Caption: Click here for additional data file
Genes (11): MAPK1, CLTB, RALGDS, OR5M1, CCKBR, PIK3CD, RAC2, PARD3, CHP1, GADD45A, IL11RA

Column: Table5.XLSX-KEGG-Unnamed_179
Caption: Click here for additional data file
Genes (11): CALML6, MCHR2, IL12A, WASL, PTCH1, CLTC, MAPK8, GRK5, NGF, NCF1, OR5M10

Column: Table5.XLSX-KEGG-Unnamed_180
Caption: Click here for additional data file
Genes (10): ASAP1, OR6M1, DDIT3, KDR, F2RL2, HDAC1, MITF, EGFR, CHRM5, ELMO1

Column: Table5.XLSX-KEGG-Unnamed_181
Caption: Click here for additional data file
Genes (10): CTNNA3, OR6X1, HDAC2, TNFRSF1B, NTSR1, MAP3K14, NTRK1, SHC2, GSK3B, RAC3

Column: Table5.XLSX-KEGG-Unnamed_182
Caption: Click here for additional data file
Genes (10): IFNA17, TBPL1, TAOK1, NMBR, PPBP, TNR, MYLK2, FOS, EPN1, OR8G5

Column: Table5.XLSX-KEGG-Unnamed_183
Caption: Click here for additional data file
Genes (9): OR12D3, TNFRSF1A, GRK4, SSH3, TAAR9, PDGFA, LAMA1, HTT, EGF

Column: Table5.XLSX-KEGG-Unnamed_184
Caption: Click here for additional data file
Genes (8): PARD3, OR5M9, IFNA21, FGF22, LPAR6, PIAS3, PPP1CA, LAMA3

Column: Table5.XLSX-KEGG-Unnamed_185
Caption: Click here for additional data file
Genes (8): PDGFB, NKX3-1, GRK5, TNXB, P2RY4, MAPK3, TNFRSF18, OR5B17

Column: Table5.XLSX-KEGG-Unnamed_186
Caption: Click here for additional data file
Genes (8): PIK3CG, OR1L8, ARHGAP35, LAMA2, ITGA3, NLK, P2RY6, IFNA6

Column: Table5.XLSX-KEGG-Unnamed_187
Caption: Click here for additional data file
Genes (8): CCR3, PIK3R1, S1PR1, OR10Q1, PDGFRA, INSRR, APC2, ITGA6

Column: Table5.XLSX-KEGG-Unnamed_188
Caption: Click here for additional data file
Genes (8): ARPC2, OR1N2, VAV3, ITGA2, ITGA2B, PRKACA, TNFRSF12A, P2RY11

Column: Table5.XLSX-KEGG-Unnamed_189
Caption: Click here for additional data file
Genes (8): LPAR1, SRC, FGF19, CREBBP, LYN, PRKACB, IFNA7, OR1N1

Column: Table5.XLSX-KEGG-Unnamed_190
Caption: Click here for additional data file
Genes (8): ITGA1, PAK1, PIK3R2, CCR4, S1PR3, OR8J1, COL4A6, RAC1

Column: Table5.XLSX-KEGG-Unnamed_191
Caption: Click here for additional data file
Genes (7): OR51V1, RXFP2, PDGFRB, IFNA8, PRKACG, SOS1, PIK3CA

Column: Table5.XLSX-KEGG-Unnamed_192
Caption: Click here for additional data file
Genes (7): CCR5, MAPK1, OR1S2, MMP2, EDNRA, PIK3CB, CRK

Column: Table5.XLSX-KEGG-Unnamed_193
Caption: Click here for additional data file
Genes (7): CDC25B, IFNA10, BRCA2, PIK3CD, GSN, OR1S1, HTR1D

Column: Table5.XLSX-KEGG-Unnamed_194
Caption: Click here for additional data file
Genes (7): OR9Q1, P2RY1, SHC2, EGFR, CRKL, CCR6, COL4A1

Column: Table5.XLSX-KEGG-Unnamed_195
Caption: Click here for additional data file
Genes (7): EGF, MAP3K13, COL6A6, OR8U3, IFNA13, MMP1, HTR1B

Column: Table5.XLSX-KEGG-Unnamed_196
Caption: Click here for additional data file
Genes (7): CCR7, MYLK3, BRAF, OR9Q2, P2RX7, SSH1, PLA2G2D

Column: Table5.XLSX-KEGG-Unnamed_197
Caption: Click here for additional data file
Genes (7): OR8B12, NCKAP1L, IFNA14, HTR1E, CDC42, COL4A2, FYN

Column: Table5.XLSX-KEGG-Unnamed_198
Caption: Click here for additional data file
Genes (7): PIK3CG, RRAS, RASGRP1, OR8K3, CTSG, CCR8, MMP9

Column: Table5.XLSX-KEGG-Unnamed_199
Caption: Click here for additional data file
Genes (7): ARAF, P2RY2, PIK3R1, IFNA16, CACNA2D1, MLH1, OR8K1

Column: Table5.XLSX-KEGG-Unnamed_200
Caption: Click here for additional data file
Genes (7): COL4A4, HTR1A, IL26, PIK3R2, OR6T1, CACNB1, GNG12

Column: Table5.XLSX-KEGG-Unnamed_201
Caption: Click here for additional data file
Genes (6): SRF, CXCL16, GZMA, SPI1, MRAS, OR10S1

Column: Table5.XLSX-KEGG-Unnamed_202
Caption: Click here for additional data file
Genes (6): IL10, CACNB2, EDNRB, IKBKB, ITGA6, OR1K1

Column: Table5.XLSX-KEGG-Unnamed_203
Caption: Click here for additional data file
Genes (6): OR4D5, MDM2, CHRM1, EDA2R, SOS2, DIAPH2

Column: Table5.XLSX-KEGG-Unnamed_204
Caption: Click here for additional data file
Genes (6): ITGA2, CHRNA10, IL10RA, OR2A2, CACNB3, ARNT2

Column: Table5.XLSX-KEGG-Unnamed_205
Caption: Click here for additional data file
Genes (6): ITGAV, CACNB4, CHRM2, OR8H2, ITGA1, IL10RB

Column: Table5.XLSX-KEGG-Unnamed_206
Caption: Click here for additional data file
Genes (6): TIAM2, EPOR, ITGB1, CHUK, OR8H3, CHRM4

Column: Table5.XLSX-KEGG-Unnamed_207
Caption: Click here for additional data file
Genes (6): CHRM3, CACNG1, IL11, AKT3, OR10G9, PIK3CA

Column: Table5.XLSX-KEGG-Unnamed_208
Caption: Click here for additional data file
Genes (6): OR5T1, PIK3CB, IL3RA, LTB4R2, EGLN2, PRKCB

Column: Table5.XLSX-KEGG-Unnamed_209
Caption: Click here for additional data file
Genes (6): PIK3CD, OR5T3, TAAR8, DAPK3, IL3, RAF1

Column: Table5.XLSX-KEGG-Unnamed_210
Caption: Click here for additional data file
Genes (6): OR5T2, ARHGEF1, EGLN3, CNR2, IL2RG, PRKCA

Column: Table5.XLSX-KEGG-Unnamed_211
Caption: Click here for additional data file
Genes (6): MYLK3, TNF, OR56A4, EGFR, CNR1, DAPK1

Column: Table5.XLSX-KEGG-Unnamed_212
Caption: Click here for additional data file
Genes (6): OR5B21, IL2RB, CYSLTR1, PAK2, PIAS1, PIK3CG

Column: Table5.XLSX-KEGG-Unnamed_213
Caption: Click here for additional data file
Genes (6): FGF20, PIK3R1, OR56A1, MKNK1, CALCR, CCR1

Column: Table5.XLSX-KEGG-Unnamed_214
Caption: Click here for additional data file
Genes (6): XCL2, OR8H1, RELA, PLA2G3, PIK3R2, GNRHR

Column: Table5.XLSX-KEGG-Unnamed_215
Caption: Click here for additional data file
Genes (5): GABBR2, IFNGR2, OR51F1, PRKCG, APPL1

Column: Table5.XLSX-KEGG-Unnamed_216
Caption: Click here for additional data file
Genes (5): FH, PTPN7, TAAR5, EGF, OR10G8

Column: Table5.XLSX-KEGG-Unnamed_217
Caption: Click here for additional data file
Genes (5): LPAR2, VEGFA, CCL1, CALML6, RAPGEF2

Column: Table5.XLSX-KEGG-Unnamed_218
Caption: Click here for additional data file
Genes (5): VIPR2, TNFRSF10A, OR52N1, HSP90AA1, HSPA1L

Column: Table5.XLSX-KEGG-Unnamed_219
Caption: Click here for additional data file
Genes (5): IFNG, VIPR1, CACNA1A, OR5M8, VEGFC

Column: Table5.XLSX-KEGG-Unnamed_220
Caption: Click here for additional data file
Genes (5): HSPA1B, VEGFB, OR5M3, IFNGR1, GPR156

Column: Table5.XLSX-KEGG-Unnamed_221
Caption: Click here for additional data file
Genes (5): WNT5B, OR5M11, RAC2, TAAR2, TNFRSF10D

Column: Table5.XLSX-KEGG-Unnamed_222
Caption: Click here for additional data file
Genes (5): CCND1, IFNB1, OR5K2, HSPA2, GRM4

Column: Table5.XLSX-KEGG-Unnamed_223
Caption: Click here for additional data file
Genes (5): OR51B4, CACNA1D, TRAF4, TNFRSF11A, GRM5

Column: Table5.XLSX-KEGG-Unnamed_224
Caption: Click here for additional data file
Genes (5): TNFRSF10B, OR13D1, BCL2, GRM2, CACNA1E

Column: Table5.XLSX-KEGG-Unnamed_225
Caption: Click here for additional data file
Genes (5): PDGFA, RAC3, OR52A5, IFNAR1, KISS1R

Column: Table5.XLSX-KEGG-Unnamed_226
Caption: Click here for additional data file
Genes (5): CACNA1B, TNFRSF10C, FGF22, GRM3, OR51M1

Column: Table5.XLSX-KEGG-Unnamed_227
Caption: Click here for additional data file
Genes (5): IFNAR2, HSPA1A, PDGFB, OR4D9, GRM8

Column: Table5.XLSX-KEGG-Unnamed_228
Caption: Click here for additional data file
Genes (5): CHRNG, BCL2L1, PLA2G12B, OR51B6, IL1RAP

Column: Table5.XLSX-KEGG-Unnamed_229
Caption: Click here for additional data file
Genes (5): CHRNE, CACNA1C, PDGFRA, IL1B, OR4D10

Column: Table5.XLSX-KEGG-Unnamed_230
Caption: Click here for additional data file
Genes (5): MSH2, GRM6, AMHR2, OR5AN1, DUSP8

Column: Table5.XLSX-KEGG-Unnamed_231
Caption: Click here for additional data file
Genes (5): CHRND, VHL, CACNA1F, OR4F17, IL1R1

Column: Table5.XLSX-KEGG-Unnamed_232
Caption: Click here for additional data file
Genes (5): VEGFD, OR51G2, HRH3, AMH, CACNA1S

Column: Table5.XLSX-KEGG-Unnamed_233
Caption: Click here for additional data file
Genes (5): OR5AR1, IL2RA, MAP4K1, RALBP1, GRM7

Column: Table5.XLSX-KEGG-Unnamed_234
Caption: Click here for additional data file
Genes (5): OR2AE1, IL20RB, GRM1, TNFRSF1A, HSP90AB1

Column: Table5.XLSX-KEGG-Unnamed_235
Caption: Click here for additional data file
Genes (5): DUSP9, OR51E2, MSH3, IL21, CHRNA9

Column: Table5.XLSX-KEGG-Unnamed_236
Caption: Click here for additional data file
Genes (5): OR4F16, F2RL3, PPM1A, CRK, TNFSF18

Column: Table5.XLSX-KEGG-Unnamed_237
Caption: Click here for additional data file
Genes (5): CYCS, IL2, PPM1B, CHRNA6, OR51Q1

Column: Table5.XLSX-KEGG-Unnamed_238
Caption: Click here for additional data file
Genes (5): OR51G1, IL20RA, MAPK3, CHRNA5, CRKL

Column: Table5.XLSX-KEGG-Unnamed_239
Caption: Click here for additional data file
Genes (5): GRIK5, CCNE1, OR2Z1, RPS6KA4, BMPR2

Column: Table5.XLSX-KEGG-Unnamed_240
Caption: Click here for additional data file
Genes (5): DCC, CHRNA4, CACNA2D4, OR51I1, BMPR1A

Column: Table5.XLSX-KEGG-Unnamed_241
Caption: Click here for additional data file
Genes (5): OR51I2, IL6R, CDC42, HSPA6, GRIN1

Column: Table5.XLSX-KEGG-Unnamed_242
Caption: Click here for additional data file
Genes (5): GRIN2A, CDH1, OR52D1, BMPR1B, MAPK7

Column: Table5.XLSX-KEGG-Unnamed_243
Caption: Click here for additional data file
Genes (5): SOS2, CRLF2, CHRNA7, OR52H1, FGF19

Column: Table5.XLSX-KEGG-Unnamed_244
Caption: Click here for additional data file
Genes (5): RAC1, OR5V1, GRIN2B, E2F1, IL6ST

Column: Table5.XLSX-KEGG-Unnamed_245
Caption: Click here for additional data file
Genes (5): SOS1, CHUK, IFNK, OR2B2, CHRNA1

Column: Table5.XLSX-KEGG-Unnamed_246
Caption: Click here for additional data file
Genes (5): MAPK1, GRIN2C, ZBTB16, IL7, CLCA1

Column: Table5.XLSX-KEGG-Unnamed_247
Caption: Click here for additional data file
Genes (5): OR1I1, RAF1, PF4, DUSP14, CHRM5

Column: Table5.XLSX-KEGG-Unnamed_248
Caption: Click here for additional data file
Genes (5): GRIN2D, CXCL2, OR52E4, PRKCB, MAP4K2

Column: Table5.XLSX-KEGG-Unnamed_249
Caption: Click here for additional data file
Genes (5): CHRNA3, PRKX, PRKCA, MAPK8, CXCL3

Column: Table5.XLSX-KEGG-Unnamed_250
Caption: Click here for additional data file
Genes (5): EGFR, BMP2, OR52N2, SLC2A1, CHRNA2

Column: Table5.XLSX-KEGG-Unnamed_251
Caption: Click here for additional data file
Genes (5): MAPKAPK2, PF4V1, NR3C1, OR52E6, CEBPA

Column: Table5.XLSX-KEGG-Unnamed_252
Caption: Click here for additional data file
Genes (5): OR52N5, S1PR2, FADD, EGF, BMP7

Column: Table5.XLSX-KEGG-Unnamed_253
Caption: Click here for additional data file
Genes (5): OR2J3, RHOA, IFNL3, LTB4R, RRAS

Column: Table5.XLSX-KEGG-Unnamed_254
Caption: Click here for additional data file
Genes (5): OR2B3, RAD51, TAOK3, GRIK4, IFNL1

Column: Table5.XLSX-KEGG-Unnamed_255
Caption: Click here for additional data file
Genes (5): OR52N4, ELOC, GNG12, TNFRSF21, P2RY8

Column: Table5.XLSX-KEGG-Unnamed_257
Caption: Click here for additional data file
Genes (5): CHRNB2, IFNL2, ELOB, IL1B, OR52E8

Column: Table5.XLSX-KEGG-Unnamed_258
Caption: Click here for additional data file
Genes (5): MRAS, OR9G1, FASLG, CHRNB3, CXCL8

Column: Table5.XLSX-KEGG-Unnamed_259
Caption: Click here for additional data file
Genes (5): NTF3, OR13J1, RAC2, IFNW1, CHRNB4

Column: Table5.XLSX-KEGG-Unnamed_260
Caption: Click here for additional data file
Genes (5): PPBP, IL1R1, OR8J3, DVL3, P2RX2

Column: Table5.XLSX-KEGG-Unnamed_261
Caption: Click here for additional data file
Genes (5): TP53, TSLP, ERBB2, S1PR4, OR5B12

Column: Table5.XLSX-KEGG-Unnamed_262
Caption: Click here for additional data file
Genes (5): FAS, P2RY13, OR56A3, DVL2, IL4

Column: Table5.XLSX-KEGG-Unnamed_263
Caption: Click here for additional data file
Genes (5): NR4A1, SCTR, IL4R, BID, OR56A5

Column: Table5.XLSX-KEGG-Unnamed_264
Caption: Click here for additional data file
Genes (5): OR51B2, IL5, PLA2G2C, P2RX6, TGFA

Column: Table5.XLSX-KEGG-Unnamed_265
Caption: Click here for additional data file
Genes (5): FASLG, IL5RA, P2RY14, OR5AK2, RAC3

Column: Table5.XLSX-KEGG-Unnamed_266
Caption: Click here for additional data file
Genes (5): NTRK2, RXRB, IL6, OR52L1, NPFFR1
